Paper: PMC10913696
Source: Rummagene, which extracts columns of genes from supplementary tables. Genes are given as human symbols even where the study used another organism, and not in the table's order.

Column: KEPI_19_2323751.nxml-Table_1-Gene_name
Genes (14): AHCYL2, ATXN10, CHSY1, GAPDH, GRAMD2B, H2AC15, IFT27, INSIG2, NKRF, PALB2, PARD3B, PGRMC2, PRKAG2, ZNF558
